Source: Rummagene, which extracts columns of genes from supplementary tables. Genes are given as human symbols even where the study used another organism, and not in the table's order.

Genes (9): SPINK1, SPINK13, SPINK14, SPINK2, SPINK4, SPINK6, SPINK7, SPINK8, SPINK9
Column: v1.xml-Table_1-Gene

Paper: PMC13639018
